Paper: PMC10806268 (part 64 of 167)
Source: Rummagene, which extracts columns of genes from supplementary tables. Genes are given as human symbols even where the study used another organism, and not in the table's order.

Column: mmc5.xlsx-h_all_v2022_1_Hs_symbols-Unnamed_174
Genes (1109): ABAT, ABCC11, ABCG2, ABHD4, ABI1, ABITRAM, ACACB, ACAD11, ACE, ACE2, ACIN1, ACOT12, ACSL1, ACSL3, ACSM2A, ACTG1, ACTN1, ACTN3, ACVR1C, ADAM10, ADAM12, ADAM17, ADAM7, ADAMTS16, ADGRE3, ADIPOQ, ADM2, ADORA2A, ADORA2B, ADORA3, ADRA2A, ADTRP, AGFG1, AGRN, AGTPBP1, AGXT2, AIF1, AIMP1, AIP, AJUBA, AK1, AKAP8L, AKIRIN1, AKT1, AKT2, ALDH1A2, ALDH8A1, ALG1L2, ALOX15B, AMER1, AMIGO1, AMIGO2, AMPD2, AMPH, ANAPC2, ANKH, ANKRD1, ANKRD31, ANLN, ANXA1, AP1G1, AP1S2, AP2A1, AP2M1, APBA1, APCS, APOBEC3B, APOM, APP, ARAP1, AREG, ARFGAP2, ARFIP1, ARHGAP22, ARHGAP35, ARHGAP6, ARHGDIB, ARHGEF15, ARMC2, ARPIN, ASB10, ASIC3, ASS1, ATF2, ATF3, ATG9B, ATN1, ATP1A2, ATP1B1, ATP1B2, ATP2A1, ATP2B1, ATP5MGL, ATP5PB, ATP6V0A1, ATP6V1B1, ATP7A, ATXN7, AUP1, AVPR1B, AXIN1, B3GNT5, B4GALT1, BABAM2, BAIAP2L1, BBS1, BBS4, BBS5, BCHE, BCL2, BCL6, BCL7B, BDNF, BECN2, BIRC6, BIRC7, BLM, BMP2, BMP6, BMPER, BRCA1, BRD4, BUB3, BUD13, C1R, C1S, CA4, CA9, CACNA1A, CACNA1S, CADM1, CALB2, CALM1, CALM3, CAMK4, CAND1, CAP2, CAPN3, CAPRIN2, CARD8, CARTPT, CAV1, CAV3, CBFA2T3, CCDC186, CCDC47, CCKAR, CCL16, CCL19, CCL22, CCL23, CCL3, CCL3L3, CCN4, CCND1, CCR2, CD244, CD2AP, CD40, CD44, CD47, CD55, CD81, CDC14B, CDC14C, CDH1, CDK1, CEACAM1, CELA1, CELF1, CELSR1, CENPW, CEP131, CER1, CES5A, CETP, CFAP90, CHD7, CHMP2B, CKAP5, CKMT1B, CLDN4, CLEC12B, CLTB, CNGA2, CNOT12, CNTF, COL28A1, COL3A1, COL5A1, COL6A1, COL6A6, COL7A1, COMT, COX18, COX6C, CPLANE2, CPLX4, CPSF4, CRAT, CREG1, CRHBP, CRP, CSF1R, CSF3, CSGALNACT2, CTDP1, CTNNB1, CTNNBIP1, CTSH, CTTN, CUL3, CUL4A, CUX1, CX3CL1, CXCL17, CXCL3, CYB5R3, CYCS, CYFIP1, CYP26B1, CYP2D6, CYP2D7, CYP2F1, CYP4F2, CYP4F22, CYP4F3, CYP7B1, CYTH3, DAB1, DAB2IP, DACT1, DAP3, DAZ2, DBX1, DCAF1, DCDC2B, DCPS, DCUN1D3, DDIT3, DDX17, DDX4, DDX52, DEFB126, DEK, DENND2A, DENND2D, DENND4C, DHH, DHRS3, DHX15, DIABLO, DIAPH1, DIS3, DIS3L2, DLAT, DLG1, DLG5, DLL1, DLX3, DMRT1, DNAAF4, DNAH1, DNAH8, DNAJA1, DNASE1L3, DNM2, DNTT, DONSON, DPH1, DST, DTNBP1, DTX3L, DUSP1, DUSP23, DUSP7, DVL1, DVL2, DYNC1I2, DYNLL2, E2F1, E2F3, EDN1, EDNRB, EEF2K, EFCAB7, EGF, EGFR, EGR1, EIF2B3, EIF4EBP1, ELANE, ELAVL4, EMD, ENO2, ENPP3, ENSA, ENTPD4, EPGN, EPHA2, EPHA3, EPHA5, EPHA7, EPHB1, EPHB2, EPHB3, EPHB6, EREG, ERN1, ESR2, EYA1, EZR, FABP4, FADD, FAM110C, FAM168B, FAM3A, FANCF, FAU, FBXL13, FBXL5, FBXL7, FBXL8, FBXO40, FBXO45, FBXO6, FCN2, FECH, FES, FEZ1, FGA, FGF12, FGF19, FGF2, FGF20, FGF7, FGFR1, FGG, FLG, FLG2, FLNA, FLRT2, FLRT3, FLT4, FN1, FNIP1, FOLR1, FOXJ1, FOXO4, FOXP1, FRMD6, FRMPD4, FSD1, FTL, FUT5, FZD5, FZR1, G6PD, GABARAPL2, GABRB2, GABRD, GABRG3, GAL, GALR2, GAP43, GAS6, GATA6, GCC1, GCLC, GCNT1, GCSAML, GDF6, GDF9, GDI1, GHR, GHRH, GHRL, GJA1, GJA3, GLI2, GLI3, GLUD1, GLUL, GNA11, GNAO1, GNMT, GNRH1, GPR32, GPRC6A, GPS2, GRB10, GRHPR, GRID2, GRIK5, GRIN1, GRIN2B, GRK6, GRM2, GRXCR2, GSK3A, GSN, GSR, GSTM2, GSTO1, H1-0, H2AC14, H2AC17, H2AC25, H2BC13, H2BW1, H3-3B, H4C3, H4C6, HADHA, HADHB, HAND2, HAP1, HAUS6, HAUS8, HAVCR2, HBEGF, HCFC1, HCLS1, HDAC3, HES5, HK3, HLA-A, HLA-B, HLA-DRB1, HLA-DRB3, HLA-DRB4, HLA-DRB5, HLA-G, HMCES, HMGB1, HMGCLL1, HMGN3, HMOX1, HNF1B, HNRNPU, HOXA3, HOXB2, HOXB7, HOXC8, HOXD4, HRAS, HS2ST1, HSP90AB1, HSPA1A, HSPA8, HTN3, HTR2A, HTR4, HUS1, HYAL1, ICAM4, ID1, ID2, IFI16, IFNA10, IFNA16, IFNG, IGF1, IGF1R, IHH, IL11, IL12RB1, IL13, IL15, IL2RA, IL33R, IL34, IL36B, IL4I1, IL6, IL6R, INHBA, INPP1, INSM1, IQGAP1, IRAG2, IRX3, ISL1, ITGA2, ITGB3, ITIH5, ITK, ITPKA, ITPR1, JAK1, JHY, JMY, JUN, JUND, JUP, KANK3, KASH5, KAT2A, KATNA1, KCNAB1, KCND3, KCNE1, KCNJ1, KCNJ6, KCNK1, KCNK12, KCNMA1, KCNQ3, KCNS2, KCTD10, KDM5D, KHDC3L, KIAA1549, KIF1B, KIF23, KIF25, KIF5A, KIFC3, KIT, KITLG, KLHL24, KLHL40, KLK3, KLKB1, KMT2A, KNL1, KPNA4, KRT24, KRTAP29-1, L1CAM, LAGE3, LAMA3, LARP1, LARP7, LATS2, LCLAT1, LDLR, LDLRAP1, LEMD2, LGALS3, LGI1, LHCGR, LIPC, LMBRD1, LMNB1, LMTK3, LNPK, LOXL2, LOXL3, LPL, LRIG2, LRP10, LRRC8A, LRRK2, LSM1, LSM5, LYN, MACROH2A2, MAGEB10, MALT1, MAN2B1, MAP1A, MAP2K4, MAP2K6, MAP3K4, MAP3K7, MAPK14, MAPK3, MARK3, MATN3, MCCC1, MCL1, MDM2, MECP2, MED20, MEF2C, MEIOB, MFSD2A, MGLL, MIA3, MICALL2, MIF, MKKS, MLH3, MLST8, MMP9, MORC2, MPPE1, MRPL17, MSI2, MT-ATP8, MT-CO2, MT1E, MTG2, MTHFD1, MTMR4, MTRR, MTTP, MUSK, MYH6, MYL6, MYO6, MYOCD, MYORG, NAGS, NALCN, NARS1, NBAS, NCAPD2, NCAPG2, NCF1, NCOA6, NDFIP1, NDUFA2, NDUFB3, NDUFS3, NEB, NEFL, NEU4, NFASC, NFE2L2, NGFR, NHS, NIPAL2, NKX2-3, NKX2-6, NLRC3, NLRP11, NMBR, NMS, NOC2L, NOC4L, NOD2, NOL11, NOS1, NOS2, NOS3, NOX1, NPEPPS, NPHP3, NPR1, NPSR1, NPTX1, NR1H4, NR1I2, NR6A1, NSF, NSMAF, NSMCE4A, NSUN2, NT5DC3, NTNG1, NUBP1, NUDT14, NUDT2, NUMA1, NUP37, NUP54, OGT, OPN5, OPRD1, OPRK1, OR10G2, OR1B1, OR2AJ1, OR4F3, OR4M2B, OR52B2, OR52N5, OR5J2, OR6B1, OR8G1, ORMDL3, OSBP, OSTM1, OTP, OTUD7A, OXCT2, P2RX3, P2RX4, P2RY1, P2RY12, P2RY4, P4HA2, P4HB, PACS1, PAFAH1B1, PAM, PAMR1, PANX1, PAQR3, PAX2, PAX6, PCBP3, PCDHB3, PCDHGB1, PCK1, PCSK9, PDCL3, PDE4D, PDE6B, PDE6C, PDGFB, PDGFC, PDHA2, PDK3, PDPK1, PDPN, PDX1, PDZD7, PELO, PERP, PEX16, PEX6, PF4V1, PGK2, PGLYRP1, PHB1, PHKA2, PI16, PI3, PIDD1, PIERCE1, PIH1D1, PIK3C3, PIK3CA, PIK3R1, PINK1, PINX1, PIP5KL1, PITPNM2, PKD1, PKHD1, PKIB, PKP1, PKP3, PLA2G2A, PLA2G4C, PLA2G4E, PLA2G7, PLBD2, PLCB1, PLCD4, PLD3, PM20D1, POLR2F, POLR2K, POM121, PORCN, PPARA, PPARD, PPIA, PPM1F, PPP3R1, PPRC1, PRDX4, PRDX6, PRICKLE1, PRKAA2, PRKAG1, PRKAR1A, PRKCD, PRKCH, PRKCI, PRLH, PRMT1, PRMT2, PRPF19, PRSS51, PRSS8, PRUNE1, PSEN1, PSMA4, PSMB10, PSMB11, PSMC4, PSMD1, PSMD13, PSMD6, PSMD8, PSME1, PTAFR, PTCH1, PTEN, PTF1A, PTGES, PTGIS, PTK2B, PTMS, PTPN1, PTPN11, PTPN6, PTPN9, PTPRC, PTPRE, PTX3, PYCARD, RAB34, RAB3GAP2, RAB41, RAB5B, RAB8A, RABGEF1, RAC1, RAC3, RAD1, RAD18, RAE1, RALGPS2, RANBP2, RAP2A, RARA, RASGEF1C, RASGRP2, RBBP4, RBM39, RBP4, RDH10, REC8, REEP3, REG1A, RFC4, RGP1, RGS2, RHO, RHOA, RHOH, RHOQ, RIBC2, RIGI, RIN3, RIOK3, RIPK2, RITA1, RMI2, RNASE11, RNF112, ROBO1, ROPN1L, RP2, RPL26, RPLP2, RPS15A, RPS27A, RPS3, RPSA, RS1, RSAD2, RSPO3, RSPO4, RUBCN, RUVBL1, RWDD1, RXRB, RYR2, S100A4, S100A9, S1PR3, SAMTOR, SARM1, SARNP, SCAI, SCARF1, SCGB1A1, SCN10A, SCT, SDC4, SDHAF2, SDHAF4, SEC22B, SEMA3D, SEMA3E, SEMA4A, SEMA5A, SEMA7A, SEPTIN4, SERPINA2, SERPINB10, SERPINF1, SESN3, SFRP1, SFRP2, SFTPD, SGCZ, SH2D1B, SHISA8, SHLD3, SHQ1, SIPA1L1, SIRT2, SIRT6, SIX4, SKAP1, SKP2, SLC13A2, SLC15A2, SLC16A6, SLC1A1, SLC22A1, SLC22A13, SLC26A2, SLC26A4, SLC26A6, SLC27A6, SLC2A9, SLC31A1, SLC35B2, SLC37A4, SLC46A2, SLC4A4, SLC7A10, SLC9A1, SLC9A5, SLC9B1, SLF1, SLIT2, SMAD2, SMAD3, SMAD4, SMARCA4, SMARCC2, SMARCD2, SMCHD1, SMG6, SMN1, SMO, SMYD3, SNAPIN, SNCA, SNRNP27, SNRPD1, SNRPE, SNW1, SNX11, SNX9, SOD2, SORD, SORT1, SOX11, SOX13, SOX2, SP1, SPAG17, SPAG9, SPART, SPCS3, SPHK2, SPINK1, SPINT1, SPIRE1, SPIRE2, SPTBN4, SRC, SRF, SRGAP2C, SRRT, SRY, SSNA1, SSTR4, SSX2IP, STAR, STAU2, STC1, STK24, STK4, STN1, STPG4, STX7, STXBP1, SUMO3, SUPT3H, SURF4, SYCP2L, SYF2, SYPL2, SYT1, SYT2, TACSTD2, TAF12, TAF1L, TAF4, TAF8, TAOK1, TAPT1, TBC1D10A, TBC1D3B, TBCC, TBK1, TBX3, TBX5, TEPSIN, TERT, TES, TESC, TFDP3, TFPT, TGFB2, TGFB3, TH, THOC5, TIE1, TIPE1, TKFC, TLR2, TLR7, TM4SF5, TMED5, TMEM17, TMEM170A, TMF1, TNFRSF10B, TNFRSF18, TNFRSF4, TNN, TNS2, TP63, TPCN2, TPM1, TPR, TRAF3, TRDMT1, TREM2, TRIB3, TRIM15, TRIM34, TRIM46, TRIM72, TRIP13, TRPC3, TRPM4, TRPV4, TSC1, TSEN54, TSN, TSPEAR, TTC21B, TTK, TUBA3C, TUBGCP5, TWF1, TWIST1, TXN, TXN2, TXNDC8, TXNRD1, TYMS, TYROBP, TYRP1, TYSND1, UBB, UBC, UBE2B, UBE2J1, UBE2J2, UBE2O, UBE2T, UBQLN4, UBR3, UBTF, UBXN2B, UCHL5, ULBP2, UNC5CL, UQCC3, URB2, USP13, USP27X, USP36, USP47, USP51, VAMP2, VCPKMT, VEGFA, VNN1, VNN2, VPS13C, WASHC2A, WASL, WDPCP, WDR45B, WDSUB1, WFDC13, WFDC5, WHR1, WNK3, WNT3A, WNT5A, WNT6, WNT7A, WNT7B, WWC1, WWTR1, XBP1, XKR4, YARS2, YBX1, YTHDC2, YTHDF2, ZC3H12A, ZC3H12B, ZC3H7B, ZFP36, ZFYVE26, ZMIZ1, ZNF350, ZNF417, ZNF778, ZSCAN21, ZYG11B

Column: mmc5.xlsx-h_all_v2022_1_Hs_symbols-Unnamed_175
Genes (1110): A2M, AANAT, AARS1, ABCA1, ABCA3, ABCB1, ABCB7, ABCC2, ABCD2, ABL1, ACAP2, ACE2, ACER2, ACIN1, ACMSD, ACTA2, ACTB, ACTC1, ACTL6B, ACTN2, ACVR1B, ACVR1C, ACVRL1, ADAM11, ADAM17, ADCK5, ADCY1, ADCY4, ADCY8, ADCY9, ADCYAP1, ADGRB1, ADGRL2, ADIPOQ, ADIPOR2, ADORA2B, ADRB2, ADRB3, AFP, AGER, AGT, AGTR1, AICDA, AIF1, AJUBA, AKR1B10, AKT1, ALAD, ALB, ALDOB, ALKBH5, ALPL, AMACR, ANKFN1, ANKIB1, ANO1, ANO6, ANPEP, AOC2, AP1G2, AP1S1, AP2A2, AP2M1, AP3D1, APAF1, APBA2, APEX1, APIP, APLN, APOE, APOL1, APP, APPL1, AQP1, AREG, ARG1, ARHGAP17, ARHGAP32, ARHGAP35, ARHGDIG, ARHGEF16, ARID1A, ARID4B, ARL13B, ARRB2, ASAH2, ASCL1, ASL, ATF2, ATG5, ATOH8, ATP13A4, ATP1B2, ATP2A3, ATP2B2, ATP2B4, ATP5IF1, ATP5MC1, ATP5MC2, ATP6AP1, ATP6V0D2, ATP6V0E1, ATP6V1B1, ATP6V1G1, ATP8B1, ATP9B, ATRX, AURKA, AVL9, AVP, BABAM1, BACE1, BAG6, BAK1, BATF2, BAX, BBS4, BCDIN3D, BCO2, BECN1, BID, BIN1, BLK, BLTP1, BMP3, BMP6, BMP7, BMX, BRCA2, BRCC3, BRS3, BSG, BTBD8, BTRC, BUB1B, BZW2, C1GALT1C1, C2, C9orf72, CA11, CABYR, CACNA1B, CACNA1G, CACNA1I, CACNA2D1, CACNG4, CALM1, CALM2, CALY, CAMK1, CAMK2A, CANT1, CAPG, CAPZA1, CARD9, CARS1, CASP3, CASP8, CASP8AP2, CAST, CAT, CATSPER4, CATSPERE, CAV1, CAV3, CBL, CCDC88A, CCL17, CCL2, CCL20, CCL23, CCL25, CCL3L1, CCL5, CCND1, CCNY, CCT5, CCT8L2, CD109, CD28, CD300LG, CD44, CD74, CD84, CDK10, CDK6, CDKL3, CDKL5, CELA1, CELF2, CENPX, CFLAR, CHADL, CHD2, CHD5, CHFR, CHMP2A, CHMP6, CHRND, CLCA4, CLCNKA, CLDN19, CLDN3, CLEC7A, CLIC4, CLINT1, CLN8, CLRN1, CLTC, CNGA3, CNOT2, CNP, CNTFR, COG6, COL16A1, COL22A1, COL4A1, COL5A2, COL9A1, COPG1, COPS7A, COQ2, CORO2A, CORT, COX10, COX19, COX5A, COX5B, COX7A1, CPEB3, CPEB4, CPSF6, CR1, CRABP2, CRADD, CRBN, CREBL2, CREM, CRHBP, CRHR1, CRIPTO, CRNN, CSF2, CSF3R, CSRP3, CTNNB1, CTSD, CTSG, CTSK, CTSZ, CX3CR1, CXCL10, CXCL12, CXCL5, CXCL6, CYP2C18, CYP2D6, CYP2J2, CYP4A11, DAAM1, DAB2, DAB2IP, DACH1, DACT1, DAZL, DBT, DCPH1, DCTN4, DDX21, DDX3X, DDX54, DEPDC5, DERL1, DESI1, DGKG, DGKH, DHRSX, DHX37, DICER1, DIP2A, DIP2B, DLD, DLG1, DLG4, DNAAF6, DNAH5, DNAJC28, DNAJC6, DNASE1L2, DNASE2B, DNM2, DOCK1, DOCK2, DOCK4, DOCK5, DPH2, DPP4, DRC9, DSG1, DTX3L, DUSP3, DUSP6, DUT, DVL2, DVL3, DYNC1H1, DYNLT2, E2F1, E2F4, EDA2R, EDN2, EDNRA, EEF1A1, EEF2K, EFNA1, EGFR, EIF2B2, EIF4EBP2, ELANE, ELF3, ELMOD2, ELOVL1, EMC10, EML3, ENPEP, ENY2, EPHA5, EPHA7, EPHB1, EPHB2, EPHB3, EPN1, EPN2, EPO, ERF, ERRFI1, ESR1, ESRRA, EVC, EXOC6B, EXOSC9, F2R, F2RL3, F3, FANCG, FARSA, FASN, FBXL19, FBXO10, FBXW11, FBXW5, FBXW7, FBXW8, FCER1G, FCGR2A, FCHSD2, FGA, FGB, FGD2, FGF10, FGF13, FGF8, FGR, FLRT1, FMR1, FOLR2, FOXP1, FPR3, FSCN1, FSTL4, FURIN, FUT6, GABRE, GAK, GALNT10, GALNT3, GALNT7, GALR2, GAPVD1, GATA1, GATM, GCH1, GCLC, GCLM, GDF7, GDI2, GEM, GHRHR, GHRL, GHSR, GIP, GIT1, GJA4, GK, GK5, GLI3, GLRA1, GLUL, GLYR1, GNA12, GNAQ, GNG5, GNRH2, GOLGA4, GOPC, GORASP1, GOSR2, GPAM, GPR68, GPX1, GRHL1, GRHL2, GRIK1, GRIN2A, GRIN2C, GRM2, GRM3, GSK3B, GSPT2, GSTM4, H1-2, H2AC18, H2AX, H2AZ2, H2BC17, H2BC3, H2BW2, H6PD, HADH, HAMP, HAP1, HAPLN1, HAUS3, HAVCR1, HAVCR2, HDAC2, HDAC7, HDAC9, HES5, HEY1, HFE, HINFP, HLA-B, HLA-C, HLA-DRB3, HLA-DRB4, HLA-DRB5, HLA-E, HMGA1, HMGA2, HMGB1, HMGN3, HOMER3, HOXA4, HOXB3, HOXC9, HOXD11, HOXD9, HPCA, HPX, HRNR, HS3ST3A1, HSF1, HSF4, HSFY2, HSPA1B, HSPA2, HSPA8, HSPB1, HSPB7, HTR1B, HTR2B, HYAL1, IBSP, ICAM5, ICMT, ID2, IFI16, IFNA17, IFT52, IGF1, IGF2, IGL, IKBKE, IL12A, IL12B, IL13, IL15, IL16, IL19, IL1A, IL21, IL27, IL2RG, IL37, IL6, IL6ST, INPP4A, INPP5D, INPP5K, INSIG1, INTU, IRS2, IRX3, ISG15, ISL1, ITGA2, ITGA3, ITGB1BP1, ITGB4, ITPKB, ITPR1, ITPR2, ITSN1, JAK2, JPH1, JUN, KAT2A, KAT5, KCND2, KCNE1, KCNF1, KCNJ15, KCNJ2, KCNK1, KCNK2, KCNN4, KCNS1, KCNV1, KCTD12, KDR, KEAP1, KHSRP, KIF11, KIF14, KIF22, KIF26A, KIF3B, KIF9, KIT, KL, KLHL40, KLHL9, KLK3, KLRC1, KLRK1, KPNA2, KPNA5, KPNA7, KRT1, KRT19, KRT78, KRTAP4-8, KRTAP9-6, KXD1, LACC1, LAG3, LAT, LDLR, LEF1, LEP, LETM2, LGALS9, LIMA1, LIMS1, LIPE, LIPK, LMLN, LMO7, LMOD1, LMOD3, LPA, LPAR3, LPCAT1, LRAT, LRFN3, LRRC8A, LUC7L2, LXN, LYN, LYPD6, LZTS3, MACF1, MAD2L1, MAFF, MAGED2, MAGEE2, MAN1A2, MAN1B1, MAP3K5, MAP3K8, MAP6D1, MAPK1, MAPK15, MAPKBP1, MAPRE3, MARK2, MBOAT4, MBTD1, MCM4, MCTS1, MDFI, MDK, MED14, MEFV, METTL1, METTL4, MFAP4, MFSD2B, MIA2, MIF, MLH3, MLLT3, MMAA, MMAB, MME, MMP21, MMP9, MOB4, MOCS2, MOS, MRGPRX2, MRM3, MRPL49, MRPL57, MSH4, MSN, MT-CO1, MT1A, MT1F, MTBP, MTERF4, MTHFR, MUC17, MYB, MYH7, MYL12A, MYL7, MYLIP, MYLK, MYO19, NACC2, NANOS1, NAT1, NBN, NCAPG, NCK1, NCK2, NCKAP1L, NCOA7, NCOR2, NDE1, NDUFA3, NDUFB11, NDUFB4, NDUFB5, NEFL, NELFCD, NEUROD1, NFKB1, NHERF1, NIPBL, NKX2-1, NLK, NLN, NLRP10, NLRP12, NME2, NOG, NONO, NOP2, NOP53, NOS2, NOXA1, NPAS4, NPR2, NPY5R, NQO2, NR0B2, NR1D1, NR1D2, NRCAM, NSF, NSUN3, NT5DC1, NTRK1, NUAK1, NUDT8, NUP107, NXNL2, OBSCN, OGDHL, OGT, OPN1LW, OPRL1, OR10H2, OR14L1, OR1J1, OR2F2, OR4C13, OR4C3, OR4E2, OR56B1, OR9A4, OSGEPL1, OSR1, OTOP1, OTUD7B, OTULIN, OXT, P2RX1, P2RX3, P2RX5, P2RY4, PAFAH1B1, PAK2, PAPPA, PARD3, PARP10, PATL2, PAXBP1, PCBP4, PCDHB2, PCGF2, PCK1, PDE8A, PDK4, PDLIM7, PDPK1, PEX7, PF4, PGAM5, PGF, PGM1, PHACTR1, PHACTR2, PHF21A, PHF5A, PHF8, PHKB, PHOSPHO1, PIF1, PIGO, PIGR, PIH1D1, PIK3C2A, PIK3CA, PIK3CB, PIK3CD, PIK3R1, PIK3R3, PIK3R5, PIM1, PIM3, PINK1, PINLYP, PIP4K2B, PITPNB, PKDCC, PKLR, PKP1, PKP2, PLA2G4A, PLA2G4F, PLAT, PLCE1, PLEKHA4, PLK1, PLK3, PLOD3, PLPP4, PLPP6, PLSCR1, PLXNA4, PLXND1, PML, POC5, POLB, POLE3, POU4F1, PPARA, PPARD, PPARG, PPFIA1, PPM1A, PPM1F, PPM1H, PPP1CC, PPP1R9B, PPP2CA, PPP3CA, PRAG1, PRDM15, PRDM16, PRDM7, PRDX6, PRKACG, PRKCB, PRKCI, PRKDC, PRMT1, PRNP, PRSS22, PRSS56, PRXL2C, PSAP, PSAT1, PSEN1, PSMA2, PSMA6, PSMA8, PSMB9, PSMD1, PSMD13, PSMD2, PSMD6, PSME2, PTEN, PTF1A, PTGER1, PTHLH, PTK2B, PTPN1, PTPN11, PTPN2, PTPRC, PTPRJ, PUM2, PVALEF, PYCARD, PYCR3, RAB11FIP4, RAB21, RAB3IP, RABEP1, RAE1, RALY, RANGAP1, RAPGEF2, RASSF5, RBBP5, RCAN2, REC8, REST, RFC5, RFX6, RGL2, RGS21, RGS4, RHBG, RHOC, RIMOC1, RIPOR2, RNASE8, RND3, RNF135, RNF139, RNF144B, RNF157, RNF215, RNF220, ROBO2, ROCK1, ROR2, RPGR, RPL28, RPS19, RPS27, RPS27L, RPS3, RPS6KA1, RPTOR, RPUSD3, RSL1D1, RTKN2, RTN4RL1, RUFY1, RUNX2, RXRG, RYR1, S100A12, SAMHD1, SAP30, SAP30L, SARM1, SASH1, SCARB1, SCIMP, SCML4, SCN1B, SCNN1A, SDC3, SEC24D, SELENOK, SELENOM, SEMA5A, SERPINB1, SERPINB3, SERPINC1, SERPINE2, SERPINF1, SETD1B, SF3A3, SFI1, SFRP1, SFRP2, SFRP5, SGSM2, SH3BP1, SHANK1, SHB, SHROOM2, SKP1, SLAMF1, SLC10A1, SLC15A4, SLC16A3, SLC1A2, SLC25A23, SLC25A24, SLC25A46, SLC25A5, SLC29A1, SLC2A2, SLC2A4, SLC30A1, SLC30A3, SLC30A7, SLC31A2, SLC34A2, SLC35B4, SLC39A14, SLC43A3, SLC5A3, SLC8A1, SLC9D1, SLF2, SLIRP, SLITRK3, SMAD3, SMAD6, SMARCB1, SMARCD1, SMARCD3, SMCR8, SMN2, SMYD1, SNAI1, SNX10, SOCS2, SOCS3, SOCS5, SORD, SORL1, SOS1, SOX4, SOX9, SPDL1, SPEF2, SPHK1, SPI1, SPINK1, SPIRE1, SPOCK1, SPP1, SPPL3, SPRED3, SPX, SQSTM1, SRC, SRPK3, SSH3, ST14, STAP1, STAT3, STAT5B, STK11, STPG1, STX17, STXBP2, STXBP3, SUPT7L, SYCP3, SYT10, SYT11, SYT4, SYTL4, TAF13, TAF4B, TAFA5, TAOK2, TBC1D16, TBC1D30, TBC1D3C, TBCD, TBCK, TBX20, TBXA2R, TCF15, TDP2, TEFM, TENM3, TENT4B, TGFA, TGFB1, TGFB2, TGFB3, TGFBR1, THBD, TLR3, TLR8, TLR9, TMED7, TMEM150B, TMEM9, TMOD1, TNF, TNFRSF11B, TNFRSF18, TNFSF13, TNFSF4, TNIP2, TNKS, TNN, TNRC6A, TNRC6B, TOM1, TOX, TP53, TP53BP1, TP63, TPBG, TPCN1, TRA2B, TRAF5, TRAPPC10, TREM1, TRIAP1, TRIM15, TRIM24, TRIM27, TRIM71, TRPC5, TRPM2, TRPM4, TRPV4, TSC2, TSKU, TSLIG3A, TSNAX, TSPYL5, TTC29, TTC8, TTK, TUBB8, TUT4, TWNK, TXK, TYROBP, U2AF1L4, UBA52, UBAC2, UBB, UBE2D3, UBE2J1, UBE3A, UBR5, UBXN7, UCP2, UFL1, UFM1, UHMK1, ULBP1, ULK3, UNC80, USH2A, USP33, USP37, USP47, VCAM1, VDAC1, VEGFA, VGF, VGLL4, VNN1, VPS35, VPS37C, VPS4A, VPS4B, WASHC2A, WNK2, WNT11, WNT2B, WNT5A, WNT7A, WTAP, XIRP2, XRCC6, XYLT1, YKT6, ZAP70, ZBTB1, ZC3H12A, ZEB1, ZHX3, ZNF16, ZNF326, ZNF548, ZNF641, ZNRF4

Column: mmc5.xlsx-h_all_v2022_1_Hs_symbols-Unnamed_176
Genes (1112): A2M, ABAT, ABCA2, ABCA3, ABCB1, ABCC8, ABHD6, ABL2, ACADL, ACE2, ACVR2B, ACVRL1, ADAM12, ADAMDEC1, ADAMTS15, ADGRB1, ADGRL3, ADH7, ADNP, ADORA2B, ADRA2A, ADRA2B, AGPAT4, AGRP, AGTR2, AIP, AKAP5, ALAS2, ALDH1L2, ALDH3B1, ALK, ALKAL1, ALYREF, ANAPC10, ANG, ANGEL1, ANTXR1, ANXA1, ANXA5, AP1M1, AP1S1, AP2S1, AP5M1, APH1A, APH1B, APOOL, AQP1, ARG2, ARHGAP18, ARHGAP44, ARID2, ARL2, ARL2BP, ARL5C, ARMC2, ARNT, ASAH2B, ASB6, ASCL2, ASNS, ASPM, ASPSCR1, ATF2, ATG5, ATG9B, ATM, ATP13A1, ATP1B3, ATP2B3, ATP2B4, ATP2C1, ATP5MC2, ATP5MF, ATP6V1C2, ATP8B3, ATRX, AURKC, AVP, AXL, B2M, B4GALNT2, BAG6, BAP1, BARD1, BARHL1, BAX, BCL10, BCL2L1, BCL9L, BDH2, BECN1, BHLHE40, BLK, BLTP3B, BMP4, BMPR1B, BOK, BRCA1, BRINP3, BRME1, BRPF1, BRSK1, BTC, C1S, C2CD3, C2CD4B, CA12, CACNA1C, CACNA1H, CACNA2D2, CACNB1, CACNB2, CALM3, CAMK2B, CAMP, CAPZA1, CARD11, CASQ1, CATSPERD, CAV2, CAV3, CBFB, CCDC22, CCDC47, CCL18, CCL2, CCL21, CCL24, CCL3L3, CCL4, CCN2, CCNY, CCR4, CCR7, CD22, CD2AP, CD33, CD46, CD74, CDC20B, CDC34, CDIP1, CDK1, CDK13, CDK19, CDK5R1, CDK5RAP2, CDKL5, CECR2, CEP192, CEP290, CEP97, CERS2, CFAP418, CFLAR, CGAS, CH25H, CHMP1B, CHMP4A, CHMP4C, CHMP5, CHPT1, CHRNB2, CHST4, CHST9, CHTF8, CIITA, CKMT2, CLASP1, CLCA2, CLCNKB, CLDN7, CLEC4D, CLEC7A, CLOCK, CLSPN, CLU, CMA1, CNGA4, CNKSR3, CNOT12, CNOT2, CNOT3, CNOT6L, CNR1, CNTN2, COG4, COL11A1, COL4A3, COL6A1, COL8A1, COMMD1, COMP, COMT, COPG2, COX4I1, COX7A2, COXFA4, CPN2, CPS1, CR1L, CREB1, CREBBP, CRH, CRHR2, CRIPTO, CRK, CRKL, CRLF2, CRYAB, CSF3, CTC1, CTDP1, CTNNA1, CTSL, CUL7, CX3CL1, CXADR, CXCL11, CXCL12, CXCL16, CYBA, CYC1, CYFIP1, CYP26C1, CYP2D6, CYP2E1, CYTH3, DAG1, DAGLB, DAPK3, DAZ4, DCDC2, DDIAS, DDN, DDR2, DDX11, DDX39B, DDX56, DECR2, DEFA3, DEFB118, DGKQ, DHCR7, DISC1, DLG1, DLK1, DMAC2L, DMD, DMRT1, DMRT3, DMTN, DNAH12, DNAI2, DNAJC2, DNM2, DNMT1, DNMT3A, DNTTIP1, DOP1B, DPPA4, DPYSL2, DRG2, DTL, DTX3L, DUSP16, DVL1, DVL3, DZIP1, E2F1, E2F7, E4F1, EARS2, ECI1, EDN3, EDNRB, EEF1A1, EEF2, EFNA1, EFNA3, EGFL6, EIF2AK3, EIF2B5, EIF4G1, ELANE, ELAPOR1, ELN, EMB, ENPP1, ENPP2, EP400, EPAS1, EPHA2, EPHA4, EPHA8, EPHB2, EPHB3, EPO, EPOR, EPRS1, ERAL1, ERC1, ERCC6, ERCC6L, ERGIC3, ESR1, ESRRB, ETFA, EXOSC10, EXOSC9, EYA3, EYS, F2RL1, F2RL3, F5, FAM86B2, FANCM, FARS2, FASLG, FASN, FASTKD4, FAU, FBXO11, FBXO22, FBXO39, FBXO7, FBXW12, FCER2, FCGR2B, FCGR3A, FCGR3B, FGA, FGB, FGF1, FGF10, FGF12, FGF14, FGF18, FGF21, FGF7, FGFR1, FGFR2, FGFR4, FHOD1, FIG4, FIGNL1, FLCN, FLG2, FLNA, FMNL1, FMR1, FOS, FOSL1, FOXA2, FOXF1, FRMPD4, FSCN2, FSTL1, FUT7, FYN, FZD3, GABRG1, GAL, GALNT15, GAS6, GAS7, GATA2, GATA6, GCHFR, GCLC, GCLM, GDA, GDE1, GDNF, GEMIN2, GHSR, GIPR, GJA5, GJC2, GLE1, GLRA2, GNA12, GNA15, GNAS, GNB3, GNB5, GNG2, GP6, GPER1, GPI, GPR15, GPR33, GPR55, GPS2, GPX1, GRIK2, GRIK5, GRIN2B, GRIN2D, GRIP2, GRK2, GRM5, GRSF1, GSN, GSTP1, GZMA, H1-3, H2AC20, H2AJ, H3C12, H3C6, H3C7, H4C5, H6PD, HAL, HAP1, HAUS4, HDAC1, HDAC2, HDAC3, HDAC9, HES1, HEY2, HEYL, HGS, HHEX, HLA-DMA, HLA-DQB2, HLA-DRA, HLA-DRB4, HLA-DRB5, HLA-E, HLA-G, HMGB2, HMGCL, HMGCS2, HMOX1, HOPX, HOXA5, HOXB5, HOXC10, HOXD10, HOXD13, HPRT1, HRAS, HRG, HSP90AA1, HSPA2, HSPB1, HTR2A, HTR2C, HTRA3, HTT, HUS1, HYAL2, ICA1, ID4, IER3IP1, IFI16, IFNA2, IFNA21, IFNG, IFT140, IFT38, IFT56, IFT57, IGF2, IGFBP1, IGFN1, IGLL1, IGSF9, IHH, IKBKB, IKBKG, IL10, IL12B, IL13, IL17A, IL18, IL1RAP, IL31RA, IL36A, IL4, ILF3, INHA, INPP5A, INS, INTU, IREB2, IRF2BP2, IRF8, ISCU, ISG15, ITCH, ITGA3, ITGA4, ITGA8, ITGB1, ITGB1BP2, ITPR3, ITSN2, JAG1, JAK2, JAK3, JOSD1, JPH2, KAT5, KBTBD13, KBTBD6, KCNA2, KCNG1, KCNG2, KCNH2, KCNJ3, KCNK2, KCNK3, KCNMB4, KCNS2, KCNS3, KCTD11, KIF20B, KIF23, KIF24, KIF26A, KIFC1, KIR2DL1, KIR2DL3, KIT, KLF14, KLF4, KLHL15, KLHL7, KLRC4, KLRD1, KPNB1, KRAS, KRT12, KRTAP1-4, KRTAP4-11, LACC1, LACRT, LAG3, LAMA1, LAMA3, LAMP1, LARP4, LARS2, LAT2, LDOC1, LEPR, LGALS1, LGI3, LGR4, LIF, LIG1, LIMK1, LIN28A, LIPN, LNPEP, LPIN3, LPL, LRFN5, LSM14A, LZTS2, MACROH2A1, MAGEB16, MAP2K1, MAP3K10, MAP3K13, MAPK15, MAPK3, MAPKAPK2, MARVELD3, MBLAC1, MC4R, MCM7, MDC1, MELTF, MEN1, MESD, METAP1, METTL21A, MID1IP1, MIX23, MLH3, MLXIP, MMP2, MMP8, MOAP1, MOB3A, MRE11, MRPL13, MRPL24, MRPS14, MSH2, MSH5, MSL1, MSX2, MT-CO3, MT1B, MT1G, MTIF3, MTMR3, MTOR, MTR, MTTP, MUC7, MYC, MYH8, MYLK3, MYOD1, NAA38, NAE1, NANOS3, NAT10, NAXE, NCBP2, NCOR2, NCR1, NDUFA12, NDUFB5, NDUFC2, NDUFS3, NF1, NFKBIA, NGF, NKX2-3, NLGN1, NLK, NLRC3, NLRP7, NMI, NOG, NOS3, NOTCH1, NOX1, NOX4, NPNT, NPRL3, NPY1R, NR1D1, NR4A1, NR5A2, NRARP, NRDC, NRGN, NRK, NRP1, NSD2, NSUN2, NTRK2, NUAK1, NUCB1, NUDCD2, NUDT13, NUDT14, NUDT16, NUMA1, NUP155, NUP98, NUPR1, OCEL1, OCRL, OMA1, OPHN1, OPN1SW, OR10A3, OR10A4, OR10G7, OR10H1, OR1Q1, OR2B11, OR4C12, OR4E1, OR4S1, OR52N4, OSER1, OSR1, OTOF, OTULIN, OVOL1, OXT, OXTR, P2RX4, P2RX7, P2RY12, P3H1, PABPC1, PAGR1, PAK3, PANK2, PAPLN, PAQR3, PAQR8, PARL, PARS2, PARVG, PCDH7, PCDHAC2, PCK1, PCNA, PCYT2, PDE10A, PDE2A, PDHA1, PDS5A, PDXP, PEAK1, PEMT, PENK, PEX10, PGM3, PHKG1, PHKG2, PICK1, PIEZO1, PIGY, PIK3C2A, PIK3CA, PIK3CB, PIK3CD, PIK3CG, PIK3R1, PIK3R2, PIK3R3, PIKFYVE, PIM1, PIN1, PINK1, PKD1, PKD2, PKP1, PLA2G5, PLA2R1, PLAC8, PLAU, PLCB1, PLCL2, PLEC, PLEKHA1, PLEKHG4, PLEKHM1, PLLP, PLN, PLOD1, PLOD3, PLPPR3, PLRG1, PLSCR1, PMAIP1, PNMA5, PNPT1, PODN, PODXL, POF1B, POFUT3, POLDIP2, POLR2G, POLR2H, POMGNT1, POU4F2, PPARA, PPARD, PPARG, PPBP, PPHLN1, PPID, PPM1A, PPM1E, PPP1R35, PPP2CB, PPP2R2C, PPP3CB, PRDM5, PREX2, PRICKLE1, PRKAB1, PRKCD, PRKD2, PRKX, PRLHR, PROX1, PRXL2C, PSEN1, PSG2, PSMA3, PSMB11, PSMC2, PSME3IP1, PTDSS2, PTEN, PTH1R, PTK2, PTK2B, PTPN12, PTPRC, PTPRJ, PTPRQ, PTPRR, PUS3, PVALB, PVR, PWP2, QRFP, RAB11A, RAB11FIP3, RAB11FIP4, RAB23, RAB35, RAB7A, RAB8A, RABGAP1, RABGEF1, RAC1, RAC2, RAD9A, RAG1, RALGDS, RAP1GAP, RAP1GDS1, RAP2A, RARA, RB1, RBBP7, RBM38, RBMX2, RBX1, RCSD1, RDH10, RDX, RELN, RFLNB, RFX3, RGL4, RGS4, RHOA, RHOB, RHOH, RHOU, RIMS4, RIPOR2, RNASE10, RNF216, RNF38, RNH1, ROCK1, ROCK2, RPL19, RPL7L1, RPS12, RPS23, RPS3, RPS5, RPS6KA2, RPS6KC1, RPSA, RPTOR, RSAD2, RTN4, RYK, RYR3, S100A14, S1PR2, SAFB, SART1, SASH3, SASS6, SAV1, SCAP, SCARB1, SCLT1, SCN10A, SCNN1B, SCPEP1, SCRIB, SCRN2, SCUBE3, SDCBP, SDHAF2, SDS, SEC13, SEC24D, SELENON, SEMA3E, SERINC5, SERPINB3, SERPINB4, SERPINE2, SERPINF1, SFN, SFRP1, SFRP2, SGTA, SIRT1, SKA1, SLAMF8, SLC10A2, SLC12A2, SLC1A2, SLC1A3, SLC25A19, SLC32A1, SLC36A1, SLC38A1, SLC39A12, SLC40A1, SLC44A2, SLC45A3, SLC47A1, SLC4A10, SLC4A4, SLC5A9, SLC6A1, SLC6A14, SLC6A20, SLC6A5, SLC7A10, SLC9A9, SLX1A, SMAD6, SMAD7, SMARCA5, SMARCAD1, SMARCC1, SMARCD2, SMARCE1, SMC1B, SMO, SMPD1, SMR3A, SMS, SMYD2, SMYD3, SNCA, SNRNP200, SNRNP35, SNRPA1, SNX10, SNX12, SOCS4, SOX17, SP7, SPAG8, SPART, SPEF1, SPG11, SPHK2, SPINK13, SPINT4, SPN, SPRTN, SPTBN5, SRC, SREBF1, SREK1IP1, SRGN, SRI, SRPX, SRSF2, ST6GAL1, ST6GALNAC3, STAM, STAT3, STAT5B, STEAP2, STK11, STMN1, STT3A, STX17, STX4, STXBP3, STXBP4, SUB1, SUCNR1, SULF1, SUV39H2, SYCE3, SYK, SYT7, SYTL4, TACO1, TAF1, TAF1L, TAF5, TAL1, TBC1D21, TBCE, TBP, TCF15, TCF7L1, TDO2, TEFM, TEK, TESK1, TEX101, TGFA, TGFB2, TGFBI, TGFBR2, TGFBR3, TGM2, TGS1, TH, THAP4, THOC5, TIMM29, TJP3, TLR4, TMED9, TMEM119, TMEM38B, TMEM98, TMOD1, TMPRSS11F, TMPRSS9, TNFRSF13B, TNFRSF14, TNFSF11, TNNC2, TNPO1, TOMM20L, TOR1A, TPCN2, TPP2, TRAF6, TRAM1, TREM2, TREX1, TRHR, TRIM41, TRIM71, TRPC6, TRPM4, TSG101, TTBK1, TTL, TTN, TUBAL3, TUBB1, TUBB2B, TUBG2, TUSC3, TWSG1, TXN, TYRO3, TYW1B, UBA52, UBC, UBE2D3, UBE2G2, UBE3A, UBR3, UCN3, UCP2, UHRF1, UNG, UPK3B, USP47, USP50, USP7, VAMP8, VASH1, VASP, VEGFA, VEGFC, VGLL2, VIP, VIT, VMA12, VPS35, VPS37C, VSIR, VSNL1, VWF, WDFY3, WDPCP, WDR1, WDR62, WDR74, WDR81, WNK1, WNT2B, WNT4, WNT5B, WNT9B, WRN, WTAP, WTIP, XCL1, XG, XIAP, YIPF1, YWHAG, YWHAZ, ZAP70, ZBTB16, ZBTB7A, ZDHHC5, ZDHHC6, ZDHHC8, ZFP1, ZFP42, ZFYVE1, ZFYVE28, ZMYND15, ZNF365, ZNF513, ZNF516, ZNF560, ZNF683, ZNF786, ZWILCH
